Paper: PMC5722201 (part 10 of 14)
Source: Rummagene, which extracts columns of genes from supplementary tables. Genes are given as human symbols even where the study used another organism, and not in the table's order.

Column: NIHMS74480-supplement-Supplementary_Dataset_2.xlsx-S1_Gene_signatures_List-Unnamed_401; NIHMS74480-supplement-Supplementary_Dataset_3.xlsx-S1_Gene_sets_full_List-Unnamed_401
Caption: lines and their corresponding parental tissues against 159 published cancer gene-sets (Fig. 3d and **Supplementary Datasets 2**)
Genes (7): CAMK2G, GATA2, GTPBP4, KLKB1, LTBP3, MEF2A, SERPINH1

Column: NIHMS74480-supplement-Supplementary_Dataset_2.xlsx-S1_Gene_signatures_List-Unnamed_402; NIHMS74480-supplement-Supplementary_Dataset_3.xlsx-S1_Gene_sets_full_List-Unnamed_402
Caption: lines and their corresponding parental tissues against 159 published cancer gene-sets (Fig. 3d and **Supplementary Datasets 2**)
Genes (6): BRK1, COX7A2, NOLC1, RAB34, SRSF1, VTN

Column: NIHMS74480-supplement-Supplementary_Dataset_2.xlsx-S1_Gene_signatures_List-Unnamed_403; NIHMS74480-supplement-Supplementary_Dataset_3.xlsx-S1_Gene_sets_full_List-Unnamed_403
Caption: lines and their corresponding parental tissues against 159 published cancer gene-sets (Fig. 3d and **Supplementary Datasets 2**)
Genes (8): CCSER2, F7, FYN, KIAA0930, OSTC, PRKAB2, TEAD2, TSPAN5

Column: NIHMS74480-supplement-Supplementary_Dataset_2.xlsx-S1_Gene_signatures_List-Unnamed_404; NIHMS74480-supplement-Supplementary_Dataset_3.xlsx-S1_Gene_sets_full_List-Unnamed_404
Caption: lines and their corresponding parental tissues against 159 published cancer gene-sets (Fig. 3d and **Supplementary Datasets 2**)
Genes (8): ATP2A2, DDX27, PTH, SCRIB, SERPINE1, SLC16A7, TENT5C, TMED2

Column: NIHMS74480-supplement-Supplementary_Dataset_2.xlsx-S1_Gene_signatures_List-Unnamed_405; NIHMS74480-supplement-Supplementary_Dataset_3.xlsx-S1_Gene_sets_full_List-Unnamed_405
Caption: lines and their corresponding parental tissues against 159 published cancer gene-sets (Fig. 3d and **Supplementary Datasets 2**)
Genes (8): ARPC1B, CD2, DPM2, DPT, LEMD3, PHYHIP, UQCRB, USP24

Column: NIHMS74480-supplement-Supplementary_Dataset_2.xlsx-S1_Gene_signatures_List-Unnamed_406; NIHMS74480-supplement-Supplementary_Dataset_3.xlsx-S1_Gene_sets_full_List-Unnamed_406
Caption: lines and their corresponding parental tissues against 159 published cancer gene-sets (Fig. 3d and **Supplementary Datasets 2**)
Genes (8): CHAF1A, EMC4, LYVE1, SSBP2, TGIF2, TMEM97, TRMT1L, ZWINT

Column: NIHMS74480-supplement-Supplementary_Dataset_2.xlsx-S1_Gene_signatures_List-Unnamed_407; NIHMS74480-supplement-Supplementary_Dataset_3.xlsx-S1_Gene_sets_full_List-Unnamed_407
Caption: lines and their corresponding parental tissues against 159 published cancer gene-sets (Fig. 3d and **Supplementary Datasets 2**)
Genes (8): AK3, ASTN2, CYYR1, EAF1, HIPK3, OIP5, OSTM1, PRKCB

Column: NIHMS74480-supplement-Supplementary_Dataset_2.xlsx-S1_Gene_signatures_List-Unnamed_408; NIHMS74480-supplement-Supplementary_Dataset_3.xlsx-S1_Gene_sets_full_List-Unnamed_408
Caption: lines and their corresponding parental tissues against 159 published cancer gene-sets (Fig. 3d and **Supplementary Datasets 2**)
Genes (8): AK3, CDC16, FBLN2, HKDC1, MYO5C, PLA2G4C, PUDP, RND3

Column: NIHMS74480-supplement-Supplementary_Dataset_2.xlsx-S1_Gene_signatures_List-Unnamed_409; NIHMS74480-supplement-Supplementary_Dataset_3.xlsx-S1_Gene_sets_full_List-Unnamed_409
Caption: lines and their corresponding parental tissues against 159 published cancer gene-sets (Fig. 3d and **Supplementary Datasets 2**)
Genes (8): ADISSP, CCNA2, JUNB, NCAPD2, OR6V1, REEP6, SLC16A13, TMEM209

Column: NIHMS74480-supplement-Supplementary_Dataset_2.xlsx-S1_Gene_signatures_List-Unnamed_410; NIHMS74480-supplement-Supplementary_Dataset_3.xlsx-S1_Gene_sets_full_List-Unnamed_410
Caption: lines and their corresponding parental tissues against 159 published cancer gene-sets (Fig. 3d and **Supplementary Datasets 2**)
Genes (8): CD1D, CYC1, MEIS1, MEST, PGAM4, PPP2R2A, SPARC, TCTN1

Column: NIHMS74480-supplement-Supplementary_Dataset_2.xlsx-S1_Gene_signatures_List-Unnamed_411; NIHMS74480-supplement-Supplementary_Dataset_3.xlsx-S1_Gene_sets_full_List-Unnamed_411
Caption: lines and their corresponding parental tissues against 159 published cancer gene-sets (Fig. 3d and **Supplementary Datasets 2**)
Genes (8): BOLA1, DEFB105A, GCFC2, MET, PIP4K2C, PPFIBP2, SELP, USP22

Column: NIHMS74480-supplement-Supplementary_Dataset_2.xlsx-S1_Gene_signatures_List-Unnamed_412; NIHMS74480-supplement-Supplementary_Dataset_3.xlsx-S1_Gene_sets_full_List-Unnamed_412
Caption: lines and their corresponding parental tissues against 159 published cancer gene-sets (Fig. 3d and **Supplementary Datasets 2**)
Genes (8): ACADSB, CNOT7, EMP1, GRK6, KLF15, MAN1C1, SLC39A1, TRPC3

Column: NIHMS74480-supplement-Supplementary_Dataset_2.xlsx-S1_Gene_signatures_List-Unnamed_413; NIHMS74480-supplement-Supplementary_Dataset_3.xlsx-S1_Gene_sets_full_List-Unnamed_413
Caption: lines and their corresponding parental tissues against 159 published cancer gene-sets (Fig. 3d and **Supplementary Datasets 2**)
Genes (8): CAGE1, CCND1, DKK3, FUNDC1, MFAP1, RABGGTB, SVIP, WWC2

Column: NIHMS74480-supplement-Supplementary_Dataset_2.xlsx-S1_Gene_signatures_List-Unnamed_414; NIHMS74480-supplement-Supplementary_Dataset_3.xlsx-S1_Gene_sets_full_List-Unnamed_414
Caption: lines and their corresponding parental tissues against 159 published cancer gene-sets (Fig. 3d and **Supplementary Datasets 2**)
Genes (8): BTBD2, CYP4A11, G3BP1, HTRA4, RPF1, SSR3, TMEM167B, TTC28

Column: NIHMS74480-supplement-Supplementary_Dataset_2.xlsx-S1_Gene_signatures_List-Unnamed_415; NIHMS74480-supplement-Supplementary_Dataset_3.xlsx-S1_Gene_sets_full_List-Unnamed_415
Caption: lines and their corresponding parental tissues against 159 published cancer gene-sets (Fig. 3d and **Supplementary Datasets 2**)
Genes (7): ACLY, BAK1, GABRG1, LPL, RPN2, TRIM2, ZSWIM8

Column: NIHMS74480-supplement-Supplementary_Dataset_2.xlsx-S1_Gene_signatures_List-Unnamed_416; NIHMS74480-supplement-Supplementary_Dataset_3.xlsx-S1_Gene_sets_full_List-Unnamed_416
Caption: lines and their corresponding parental tissues against 159 published cancer gene-sets (Fig. 3d and **Supplementary Datasets 2**)
Genes (6): CCT5, CRYGC, GPS1, KIFAP3, RCAN3, TPT1

Column: NIHMS74480-supplement-Supplementary_Dataset_2.xlsx-S1_Gene_signatures_List-Unnamed_417; NIHMS74480-supplement-Supplementary_Dataset_3.xlsx-S1_Gene_sets_full_List-Unnamed_417
Caption: lines and their corresponding parental tissues against 159 published cancer gene-sets (Fig. 3d and **Supplementary Datasets 2**)
Genes (8): AKR1C3, CDK9, ID1, PDGFRB, PMPCA, RPS21, RUNX1T1, SERPINB1

Column: NIHMS74480-supplement-Supplementary_Dataset_2.xlsx-S1_Gene_signatures_List-Unnamed_418; NIHMS74480-supplement-Supplementary_Dataset_3.xlsx-S1_Gene_sets_full_List-Unnamed_418
Caption: lines and their corresponding parental tissues against 159 published cancer gene-sets (Fig. 3d and **Supplementary Datasets 2**)
Genes (8): APOA2, COL9A1, DBNDD2, FTCD, GALNT18, HNRNPC, TRMT1L, WIPI1

Column: NIHMS74480-supplement-Supplementary_Dataset_2.xlsx-S1_Gene_signatures_List-Unnamed_419; NIHMS74480-supplement-Supplementary_Dataset_3.xlsx-S1_Gene_sets_full_List-Unnamed_419
Caption: lines and their corresponding parental tissues against 159 published cancer gene-sets (Fig. 3d and **Supplementary Datasets 2**)
Genes (8): ADGRF5, CYP1B1, DUSP5, DVL3, HTR3E, SHC1, TGS1, TYSND1

Column: NIHMS74480-supplement-Supplementary_Dataset_2.xlsx-S1_Gene_signatures_List-Unnamed_420; NIHMS74480-supplement-Supplementary_Dataset_3.xlsx-S1_Gene_sets_full_List-Unnamed_420
Caption: lines and their corresponding parental tissues against 159 published cancer gene-sets (Fig. 3d and **Supplementary Datasets 2**)
Genes (8): COIL, ESPN, HMGN5, METRN, PRKACB, SHISA4, SWAP70, ZCCHC14

Column: NIHMS74480-supplement-Supplementary_Dataset_2.xlsx-S1_Gene_signatures_List-Unnamed_421; NIHMS74480-supplement-Supplementary_Dataset_3.xlsx-S1_Gene_sets_full_List-Unnamed_421
Caption: lines and their corresponding parental tissues against 159 published cancer gene-sets (Fig. 3d and **Supplementary Datasets 2**)
Genes (8): ADGRE1, ADGRF5, CCT7, DNAJC3, GADD45GIP1, PDGFRB, SLC25A10, TBKBP1

Column: NIHMS74480-supplement-Supplementary_Dataset_2.xlsx-S1_Gene_signatures_List-Unnamed_422; NIHMS74480-supplement-Supplementary_Dataset_3.xlsx-S1_Gene_sets_full_List-Unnamed_422
Caption: lines and their corresponding parental tissues against 159 published cancer gene-sets (Fig. 3d and **Supplementary Datasets 2**)
Genes (8): ARNT, BSG, FKBP9, GSKIP, MED17, NNAT, SCAMP3, TRAPPC4

Column: NIHMS74480-supplement-Supplementary_Dataset_2.xlsx-S1_Gene_signatures_List-Unnamed_423; NIHMS74480-supplement-Supplementary_Dataset_3.xlsx-S1_Gene_sets_full_List-Unnamed_423
Caption: lines and their corresponding parental tissues against 159 published cancer gene-sets (Fig. 3d and **Supplementary Datasets 2**)
Genes (8): ARHGAP12, CNGA3, ERMAP, H2AC25, HOXA10, MCFD2, MRM3, RPL37A

Column: NIHMS74480-supplement-Supplementary_Dataset_2.xlsx-S1_Gene_signatures_List-Unnamed_424; NIHMS74480-supplement-Supplementary_Dataset_3.xlsx-S1_Gene_sets_full_List-Unnamed_424
Caption: lines and their corresponding parental tissues against 159 published cancer gene-sets (Fig. 3d and **Supplementary Datasets 2**)
Genes (8): AGT, COL1A1, HEATR5A, ID2, MYL6B, MYPOP, SHLD2, ZBTB12

Column: NIHMS74480-supplement-Supplementary_Dataset_2.xlsx-S1_Gene_signatures_List-Unnamed_425; NIHMS74480-supplement-Supplementary_Dataset_3.xlsx-S1_Gene_sets_full_List-Unnamed_425
Caption: lines and their corresponding parental tissues against 159 published cancer gene-sets (Fig. 3d and **Supplementary Datasets 2**)
Genes (8): BHLHE40, DLGAP5, HMGCS1, HPRT1, LYZL4, PIGR, PRPF6, S100P

Column: NIHMS74480-supplement-Supplementary_Dataset_2.xlsx-S1_Gene_signatures_List-Unnamed_426; NIHMS74480-supplement-Supplementary_Dataset_3.xlsx-S1_Gene_sets_full_List-Unnamed_426
Caption: lines and their corresponding parental tissues against 159 published cancer gene-sets (Fig. 3d and **Supplementary Datasets 2**)
Genes (8): ACP5, DPY30, DTHD1, HNF4A, MAVS, PHB1, SDHB, TMEM14C

Column: NIHMS74480-supplement-Supplementary_Dataset_2.xlsx-S1_Gene_signatures_List-Unnamed_427; NIHMS74480-supplement-Supplementary_Dataset_3.xlsx-S1_Gene_sets_full_List-Unnamed_427
Caption: lines and their corresponding parental tissues against 159 published cancer gene-sets (Fig. 3d and **Supplementary Datasets 2**)
Genes (8): CHEK2, CYP7B1, MAT1A, TAS2R3, TMEM109, UBQLN4, ZMAT3, ZNF706

Column: NIHMS74480-supplement-Supplementary_Dataset_2.xlsx-S1_Gene_signatures_List-Unnamed_428; NIHMS74480-supplement-Supplementary_Dataset_3.xlsx-S1_Gene_sets_full_List-Unnamed_428
Caption: lines and their corresponding parental tissues against 159 published cancer gene-sets (Fig. 3d and **Supplementary Datasets 2**)
Genes (8): B2M, LAGE3, MAPKAPK5, SEC13, SLC31A2, SLC35E4, TRAPPC2L, TWSG1

Column: NIHMS74480-supplement-Supplementary_Dataset_2.xlsx-S1_Gene_signatures_List-Unnamed_429; NIHMS74480-supplement-Supplementary_Dataset_3.xlsx-S1_Gene_sets_full_List-Unnamed_429
Caption: lines and their corresponding parental tissues against 159 published cancer gene-sets (Fig. 3d and **Supplementary Datasets 2**)
Genes (8): APOB, EBPL, EIF4A3, INTS12, KLF10, LANCL2, LTAP1, MRPS23

Column: NIHMS74480-supplement-Supplementary_Dataset_2.xlsx-S1_Gene_signatures_List-Unnamed_430; NIHMS74480-supplement-Supplementary_Dataset_3.xlsx-S1_Gene_sets_full_List-Unnamed_430
Caption: lines and their corresponding parental tissues against 159 published cancer gene-sets (Fig. 3d and **Supplementary Datasets 2**)
Genes (8): ARHGEF16, BUB3, MDN1, OXA1L, PRNP, SOX6, TIPRL, UFM1

Column: NIHMS74480-supplement-Supplementary_Dataset_2.xlsx-S1_Gene_signatures_List-Unnamed_431; NIHMS74480-supplement-Supplementary_Dataset_3.xlsx-S1_Gene_sets_full_List-Unnamed_431
Caption: lines and their corresponding parental tissues against 159 published cancer gene-sets (Fig. 3d and **Supplementary Datasets 2**)
Genes (8): BLVRB, CCDC34, CRELD1, CSPP1, EIF4ENIF1, SAMD4A, SON, TGIF2

Column: NIHMS74480-supplement-Supplementary_Dataset_2.xlsx-S1_Gene_signatures_List-Unnamed_432; NIHMS74480-supplement-Supplementary_Dataset_3.xlsx-S1_Gene_sets_full_List-Unnamed_432
Caption: lines and their corresponding parental tissues against 159 published cancer gene-sets (Fig. 3d and **Supplementary Datasets 2**)
Genes (8): CBR3, CSMD3, FOXM1, GINS4, INTS8, MDC1, SHFL, TXNRD1

Column: NIHMS74480-supplement-Supplementary_Dataset_2.xlsx-S1_Gene_signatures_List-Unnamed_433; NIHMS74480-supplement-Supplementary_Dataset_3.xlsx-S1_Gene_sets_full_List-Unnamed_433
Caption: lines and their corresponding parental tissues against 159 published cancer gene-sets (Fig. 3d and **Supplementary Datasets 2**)
Genes (8): BFAR, CHST2, MPRIP, RRM2, RUNDC1, SLC8B1, TIAM2, XYLT2

Column: NIHMS74480-supplement-Supplementary_Dataset_2.xlsx-S1_Gene_signatures_List-Unnamed_434; NIHMS74480-supplement-Supplementary_Dataset_3.xlsx-S1_Gene_sets_full_List-Unnamed_434
Caption: lines and their corresponding parental tissues against 159 published cancer gene-sets (Fig. 3d and **Supplementary Datasets 2**)
Genes (8): ABCB1, ARFGEF1, IDI1, LIMCH1, P4HA2, SSR1, TOLLIP, VCAM1

Column: NIHMS74480-supplement-Supplementary_Dataset_2.xlsx-S1_Gene_signatures_List-Unnamed_435; NIHMS74480-supplement-Supplementary_Dataset_3.xlsx-S1_Gene_sets_full_List-Unnamed_435
Caption: lines and their corresponding parental tissues against 159 published cancer gene-sets (Fig. 3d and **Supplementary Datasets 2**)
Genes (7): CALR, CEP170, CHST7, FAM162A, PARD6B, SHF, XPO7

Column: NIHMS74480-supplement-Supplementary_Dataset_2.xlsx-S1_Gene_signatures_List-Unnamed_436; NIHMS74480-supplement-Supplementary_Dataset_3.xlsx-S1_Gene_sets_full_List-Unnamed_436
Caption: lines and their corresponding parental tissues against 159 published cancer gene-sets (Fig. 3d and **Supplementary Datasets 2**)
Genes (8): COPS5, EXOSC6, MARCKS, MUC13, ODF2, PIGT, RAB3GAP2, SPANXB1

Column: NIHMS74480-supplement-Supplementary_Dataset_2.xlsx-S1_Gene_signatures_List-Unnamed_437; NIHMS74480-supplement-Supplementary_Dataset_3.xlsx-S1_Gene_sets_full_List-Unnamed_437
Caption: lines and their corresponding parental tissues against 159 published cancer gene-sets (Fig. 3d and **Supplementary Datasets 2**)
Genes (7): ADSL, ARFGEF2, AVPI1, CERT1, PDE8A, RDH14, USP11

Column: NIHMS74480-supplement-Supplementary_Dataset_2.xlsx-S1_Gene_signatures_List-Unnamed_438; NIHMS74480-supplement-Supplementary_Dataset_3.xlsx-S1_Gene_sets_full_List-Unnamed_438
Caption: lines and their corresponding parental tissues against 159 published cancer gene-sets (Fig. 3d and **Supplementary Datasets 2**)
Genes (7): ARL8B, HS2ST1, IER2, SRPRA, STAMBPL1, STXBP6, TAF6L

Column: NIHMS74480-supplement-Supplementary_Dataset_2.xlsx-S1_Gene_signatures_List-Unnamed_439; NIHMS74480-supplement-Supplementary_Dataset_3.xlsx-S1_Gene_sets_full_List-Unnamed_439
Caption: lines and their corresponding parental tissues against 159 published cancer gene-sets (Fig. 3d and **Supplementary Datasets 2**)
Genes (8): ABCG2, IFRD2, MPZL1, NRBP2, OR13C8, PEPD, PRPF6, TDP1

Column: NIHMS74480-supplement-Supplementary_Dataset_2.xlsx-S1_Gene_signatures_List-Unnamed_440; NIHMS74480-supplement-Supplementary_Dataset_3.xlsx-S1_Gene_sets_full_List-Unnamed_440
Caption: lines and their corresponding parental tissues against 159 published cancer gene-sets (Fig. 3d and **Supplementary Datasets 2**)
Genes (8): AMDHD1, DPYSL3, FMO3, PLXNA2, POFUT1, PRMT5, SPINK7, TAF7

Column: NIHMS74480-supplement-Supplementary_Dataset_2.xlsx-S1_Gene_signatures_List-Unnamed_441; NIHMS74480-supplement-Supplementary_Dataset_3.xlsx-S1_Gene_sets_full_List-Unnamed_441
Caption: lines and their corresponding parental tissues against 159 published cancer gene-sets (Fig. 3d and **Supplementary Datasets 2**)
Genes (7): DAZAP1, DENND5B, HNRNPH3, PSMC1, RBPMS, RHNO1, VPS8

Column: NIHMS74480-supplement-Supplementary_Dataset_2.xlsx-S1_Gene_signatures_List-Unnamed_442; NIHMS74480-supplement-Supplementary_Dataset_3.xlsx-S1_Gene_sets_full_List-Unnamed_442
Caption: lines and their corresponding parental tissues against 159 published cancer gene-sets (Fig. 3d and **Supplementary Datasets 2**)
Genes (8): COP1, FANCG, GRM8, LAMTOR3, MT1B, NBPF1, PRPSAP1, VDAC2

Column: NIHMS74480-supplement-Supplementary_Dataset_2.xlsx-S1_Gene_signatures_List-Unnamed_443; NIHMS74480-supplement-Supplementary_Dataset_3.xlsx-S1_Gene_sets_full_List-Unnamed_443
Caption: lines and their corresponding parental tissues against 159 published cancer gene-sets (Fig. 3d and **Supplementary Datasets 2**)
Genes (7): ENAH, ETV4, POLR2H, RAB7A, SDHAF2, TOMM20, TTC27

Column: NIHMS74480-supplement-Supplementary_Dataset_2.xlsx-S1_Gene_signatures_List-Unnamed_444; NIHMS74480-supplement-Supplementary_Dataset_3.xlsx-S1_Gene_sets_full_List-Unnamed_444
Caption: lines and their corresponding parental tissues against 159 published cancer gene-sets (Fig. 3d and **Supplementary Datasets 2**)
Genes (8): CDIN1, CXXC5, GATM, MBL2, MKNK1, PRDX6, PSME3, RBM28

Column: NIHMS74480-supplement-Supplementary_Dataset_2.xlsx-S1_Gene_signatures_List-Unnamed_445; NIHMS74480-supplement-Supplementary_Dataset_3.xlsx-S1_Gene_sets_full_List-Unnamed_445
Caption: lines and their corresponding parental tissues against 159 published cancer gene-sets (Fig. 3d and **Supplementary Datasets 2**)
Genes (6): CHCHD2, GTF2H4, INVS, MVK, POLA1, TALDO1

Column: NIHMS74480-supplement-Supplementary_Dataset_2.xlsx-S1_Gene_signatures_List-Unnamed_446; NIHMS74480-supplement-Supplementary_Dataset_3.xlsx-S1_Gene_sets_full_List-Unnamed_446
Caption: lines and their corresponding parental tissues against 159 published cancer gene-sets (Fig. 3d and **Supplementary Datasets 2**)
Genes (8): GOLT1B, KANSL1, KAT2B, PUF60, SNRPB, SRF, TFF3, ZMYM6

Column: NIHMS74480-supplement-Supplementary_Dataset_2.xlsx-S1_Gene_signatures_List-Unnamed_447; NIHMS74480-supplement-Supplementary_Dataset_3.xlsx-S1_Gene_sets_full_List-Unnamed_447
Caption: lines and their corresponding parental tissues against 159 published cancer gene-sets (Fig. 3d and **Supplementary Datasets 2**)
Genes (8): ADAM15, CPD, CUEDC2, GABBR1, GZMK, HSPA5, NCAPD2, PRRX1

Column: NIHMS74480-supplement-Supplementary_Dataset_2.xlsx-S1_Gene_signatures_List-Unnamed_448; NIHMS74480-supplement-Supplementary_Dataset_3.xlsx-S1_Gene_sets_full_List-Unnamed_448
Caption: lines and their corresponding parental tissues against 159 published cancer gene-sets (Fig. 3d and **Supplementary Datasets 2**)
Genes (8): BGN, C1orf74, MORN2, MYCBP, RWDD4, SLC26A2, THOP1, TSLIG3A

Column: NIHMS74480-supplement-Supplementary_Dataset_2.xlsx-S1_Gene_signatures_List-Unnamed_449; NIHMS74480-supplement-Supplementary_Dataset_3.xlsx-S1_Gene_sets_full_List-Unnamed_449
Caption: lines and their corresponding parental tissues against 159 published cancer gene-sets (Fig. 3d and **Supplementary Datasets 2**)
Genes (8): ABHD8, DGKD, FADD, KNOP1, KRT86, PHKA2, UCK2, UQCRH

Column: NIHMS74480-supplement-Supplementary_Dataset_2.xlsx-S1_Gene_signatures_List-Unnamed_450; NIHMS74480-supplement-Supplementary_Dataset_3.xlsx-S1_Gene_sets_full_List-Unnamed_450
Caption: lines and their corresponding parental tissues against 159 published cancer gene-sets (Fig. 3d and **Supplementary Datasets 2**)
Genes (7): CLCN5, GPKOW, IDNK, KDELR1, LPGAT1, PLXNC1, PRKCE

Column: NIHMS74480-supplement-Supplementary_Dataset_2.xlsx-S1_Gene_signatures_List-Unnamed_451; NIHMS74480-supplement-Supplementary_Dataset_3.xlsx-S1_Gene_sets_full_List-Unnamed_451
Caption: lines and their corresponding parental tissues against 159 published cancer gene-sets (Fig. 3d and **Supplementary Datasets 2**)
Genes (8): CDC25C, COL5A2, ITIH2, MEN1, NRAP, SGCE, TARBP1, USP34

Column: NIHMS74480-supplement-Supplementary_Dataset_2.xlsx-S1_Gene_signatures_List-Unnamed_452; NIHMS74480-supplement-Supplementary_Dataset_3.xlsx-S1_Gene_sets_full_List-Unnamed_452
Caption: lines and their corresponding parental tissues against 159 published cancer gene-sets (Fig. 3d and **Supplementary Datasets 2**)
Genes (8): BCAT2, CALM1, CDHR2, GCH1, GPBP1, MAZ, NUP205, TMA16

Column: NIHMS74480-supplement-Supplementary_Dataset_2.xlsx-S1_Gene_signatures_List-Unnamed_453; NIHMS74480-supplement-Supplementary_Dataset_3.xlsx-S1_Gene_sets_full_List-Unnamed_453
Caption: lines and their corresponding parental tissues against 159 published cancer gene-sets (Fig. 3d and **Supplementary Datasets 2**)
Genes (8): ADARB2, CIAPIN1, FANCA, IRS1, PCBP4, SAP30L, SLC41A1, TSPAN9

Column: NIHMS74480-supplement-Supplementary_Dataset_2.xlsx-S1_Gene_signatures_List-Unnamed_454; NIHMS74480-supplement-Supplementary_Dataset_3.xlsx-S1_Gene_sets_full_List-Unnamed_454
Caption: lines and their corresponding parental tissues against 159 published cancer gene-sets (Fig. 3d and **Supplementary Datasets 2**)
Genes (8): ADAMTS1, KLHL36, PBOV1, SCNM1, SUPT16H, TEX2, TMEM183A, UBE2C

Column: NIHMS74480-supplement-Supplementary_Dataset_2.xlsx-S1_Gene_signatures_List-Unnamed_455; NIHMS74480-supplement-Supplementary_Dataset_3.xlsx-S1_Gene_sets_full_List-Unnamed_455
Caption: lines and their corresponding parental tissues against 159 published cancer gene-sets (Fig. 3d and **Supplementary Datasets 2**)
Genes (8): BORCS7, FASTK, HDIP1, HSPA1A, MPDZ, POLR3E, SGIP1, SGPP1

Column: NIHMS74480-supplement-Supplementary_Dataset_2.xlsx-S1_Gene_signatures_List-Unnamed_456; NIHMS74480-supplement-Supplementary_Dataset_3.xlsx-S1_Gene_sets_full_List-Unnamed_456
Caption: lines and their corresponding parental tissues against 159 published cancer gene-sets (Fig. 3d and **Supplementary Datasets 2**)
Genes (8): ABCC8, DIP2C, EMG1, GLA, LDHA, SKIC2, TINF2, TMED7

Column: NIHMS74480-supplement-Supplementary_Dataset_2.xlsx-S1_Gene_signatures_List-Unnamed_457; NIHMS74480-supplement-Supplementary_Dataset_3.xlsx-S1_Gene_sets_full_List-Unnamed_457
Caption: lines and their corresponding parental tissues against 159 published cancer gene-sets (Fig. 3d and **Supplementary Datasets 2**)
Genes (7): AGXT2, ALB, ARID3A, ITFG2, PPAT, RRP36, UBE2Q1

Column: NIHMS74480-supplement-Supplementary_Dataset_2.xlsx-S1_Gene_signatures_List-Unnamed_458; NIHMS74480-supplement-Supplementary_Dataset_3.xlsx-S1_Gene_sets_full_List-Unnamed_458
Caption: lines and their corresponding parental tissues against 159 published cancer gene-sets (Fig. 3d and **Supplementary Datasets 2**)
Genes (8): C6orf62, HTR3C, LCAT, MID1IP1, POP7, PPM1B, TRIM44, TYMP

Column: NIHMS74480-supplement-Supplementary_Dataset_2.xlsx-S1_Gene_signatures_List-Unnamed_459; NIHMS74480-supplement-Supplementary_Dataset_3.xlsx-S1_Gene_sets_full_List-Unnamed_459
Caption: lines and their corresponding parental tissues against 159 published cancer gene-sets (Fig. 3d and **Supplementary Datasets 2**)
Genes (8): ERI3, HMG20A, IRAK4, MICU1, PLTP, POLR2J3, PSAP, SMARCE1

Column: NIHMS74480-supplement-Supplementary_Dataset_2.xlsx-S1_Gene_signatures_List-Unnamed_460; NIHMS74480-supplement-Supplementary_Dataset_3.xlsx-S1_Gene_sets_full_List-Unnamed_460
Caption: lines and their corresponding parental tissues against 159 published cancer gene-sets (Fig. 3d and **Supplementary Datasets 2**)
Genes (8): BCAR1, CBX5, CCDC117, IL15, INAVA, NOCT, PRKAB2, TRAP1

Column: NIHMS74480-supplement-Supplementary_Dataset_2.xlsx-S1_Gene_signatures_List-Unnamed_461; NIHMS74480-supplement-Supplementary_Dataset_3.xlsx-S1_Gene_sets_full_List-Unnamed_461
Caption: lines and their corresponding parental tissues against 159 published cancer gene-sets (Fig. 3d and **Supplementary Datasets 2**)
Genes (8): ANPEP, ARF3, CD24, CTSZ, ECPAS, EXOC5, EXOSC3, PPP1R12B

Column: NIHMS74480-supplement-Supplementary_Dataset_2.xlsx-S1_Gene_signatures_List-Unnamed_462; NIHMS74480-supplement-Supplementary_Dataset_3.xlsx-S1_Gene_sets_full_List-Unnamed_462
Caption: lines and their corresponding parental tissues against 159 published cancer gene-sets (Fig. 3d and **Supplementary Datasets 2**)
Genes (8): DHX35, ERGIC3, GTF3C3, H2AC6, HIF3A, IL6, KCTD20, NDUFB8

Column: NIHMS74480-supplement-Supplementary_Dataset_2.xlsx-S1_Gene_signatures_List-Unnamed_463; NIHMS74480-supplement-Supplementary_Dataset_3.xlsx-S1_Gene_sets_full_List-Unnamed_463
Caption: lines and their corresponding parental tissues against 159 published cancer gene-sets (Fig. 3d and **Supplementary Datasets 2**)
Genes (7): APOA2, CADM1, COL9A1, HTATSF1, KLHL9, MAP2K1, NUP155

Column: NIHMS74480-supplement-Supplementary_Dataset_2.xlsx-S1_Gene_signatures_List-Unnamed_464; NIHMS74480-supplement-Supplementary_Dataset_3.xlsx-S1_Gene_sets_full_List-Unnamed_464
Caption: lines and their corresponding parental tissues against 159 published cancer gene-sets (Fig. 3d and **Supplementary Datasets 2**)
Genes (8): ATP2B1, CACNA2D2, CLN3, GSTA2, MPC1, OSTC, OTUD4, SH3D19

Column: NIHMS74480-supplement-Supplementary_Dataset_2.xlsx-S1_Gene_signatures_List-Unnamed_465; NIHMS74480-supplement-Supplementary_Dataset_3.xlsx-S1_Gene_sets_full_List-Unnamed_465
Caption: lines and their corresponding parental tissues against 159 published cancer gene-sets (Fig. 3d and **Supplementary Datasets 2**)
Genes (8): CCL11, CD5, DNAJC9, FRAT2, IRAK1, ITPR2, PLPBP, XIAP

Column: NIHMS74480-supplement-Supplementary_Dataset_2.xlsx-S1_Gene_signatures_List-Unnamed_466; NIHMS74480-supplement-Supplementary_Dataset_3.xlsx-S1_Gene_sets_full_List-Unnamed_466
Caption: lines and their corresponding parental tissues against 159 published cancer gene-sets (Fig. 3d and **Supplementary Datasets 2**)
Genes (8): CLDN3, CMSS1, FOXP1, LIG1, LMNB2, NUCB2, S100A4, STK32B

Column: NIHMS74480-supplement-Supplementary_Dataset_2.xlsx-S1_Gene_signatures_List-Unnamed_467; NIHMS74480-supplement-Supplementary_Dataset_3.xlsx-S1_Gene_sets_full_List-Unnamed_467
Caption: lines and their corresponding parental tissues against 159 published cancer gene-sets (Fig. 3d and **Supplementary Datasets 2**)
Genes (8): ARMC6, ATIC, ATP6AP1, ATXN1, KTN1, PAXIP1, PDE4DIP, RUVBL2

Column: NIHMS74480-supplement-Supplementary_Dataset_2.xlsx-S1_Gene_signatures_List-Unnamed_468; NIHMS74480-supplement-Supplementary_Dataset_3.xlsx-S1_Gene_sets_full_List-Unnamed_468
Caption: lines and their corresponding parental tissues against 159 published cancer gene-sets (Fig. 3d and **Supplementary Datasets 2**)
Genes (8): ALDOA, CEBPD, ENDOG, GTF3C2, LSM2, MTM1, RCBTB1, TSSK1B

Column: NIHMS74480-supplement-Supplementary_Dataset_2.xlsx-S1_Gene_signatures_List-Unnamed_469; NIHMS74480-supplement-Supplementary_Dataset_3.xlsx-S1_Gene_sets_full_List-Unnamed_469
Caption: lines and their corresponding parental tissues against 159 published cancer gene-sets (Fig. 3d and **Supplementary Datasets 2**)
Genes (8): C7orf25, CITED4, COP1, HOXC4, KRT83, NUDT14, PTP4A3, RASSF3

Column: NIHMS74480-supplement-Supplementary_Dataset_2.xlsx-S1_Gene_signatures_List-Unnamed_470; NIHMS74480-supplement-Supplementary_Dataset_3.xlsx-S1_Gene_sets_full_List-Unnamed_470
Caption: lines and their corresponding parental tissues against 159 published cancer gene-sets (Fig. 3d and **Supplementary Datasets 2**)
Genes (8): APOLD1, ARF3, CILK1, FASTKD4, MAPKAPK3, PLCH2, RXRA, VCAM1

Column: NIHMS74480-supplement-Supplementary_Dataset_2.xlsx-S1_Gene_signatures_List-Unnamed_471; NIHMS74480-supplement-Supplementary_Dataset_3.xlsx-S1_Gene_sets_full_List-Unnamed_471
Caption: lines and their corresponding parental tissues against 159 published cancer gene-sets (Fig. 3d and **Supplementary Datasets 2**)
Genes (7): AP3B1, CUL7, DGCR2, IER3, MYH4, NUSAP1, TNC

Column: NIHMS74480-supplement-Supplementary_Dataset_2.xlsx-S1_Gene_signatures_List-Unnamed_472; NIHMS74480-supplement-Supplementary_Dataset_3.xlsx-S1_Gene_sets_full_List-Unnamed_472
Caption: lines and their corresponding parental tissues against 159 published cancer gene-sets (Fig. 3d and **Supplementary Datasets 2**)
Genes (8): AGTR2, C8orf74, MCM7, METTL13, NUP37, PRKAR1A, STAU1, TGDS

Column: NIHMS74480-supplement-Supplementary_Dataset_2.xlsx-S1_Gene_signatures_List-Unnamed_473; NIHMS74480-supplement-Supplementary_Dataset_3.xlsx-S1_Gene_sets_full_List-Unnamed_473
Caption: lines and their corresponding parental tissues against 159 published cancer gene-sets (Fig. 3d and **Supplementary Datasets 2**)
Genes (8): ANKMY2, C12orf57, CCDC88A, EEF1D, OR10K1, PXDN, RDH16, TGFBR1

Column: NIHMS74480-supplement-Supplementary_Dataset_2.xlsx-S1_Gene_signatures_List-Unnamed_474; NIHMS74480-supplement-Supplementary_Dataset_3.xlsx-S1_Gene_sets_full_List-Unnamed_474
Caption: lines and their corresponding parental tissues against 159 published cancer gene-sets (Fig. 3d and **Supplementary Datasets 2**)
Genes (8): BTN2A1, CSTF3, FGF1, GPR137B, KIAA1191, MCOLN2, PRMT3, ZCCHC14
